Paper: PMC10528686
Gene lists read by software from the paper's tables and supplementary files (Rummagene). Names were converted to human gene symbols, whatever the organism studied; row order is not kept.

Column: cells-12-02307.nxml--Entry_Receptor
Caption: proteins (Figure 2); a given virus may use several different receptors, as evident from **Table 1**  Confirmed entry receptors of neurotropic viruses in astrocytesHSPGs, αvβ3ACE2NRP1TMPRSS2AXLα2β1DC-SIGN
Genes (5): ACE2, AXL, CD209, NRP1, TMPRSS2
